Paper: PMC8351575
Gene lists read by software from the paper's tables and supplementary files (Rummagene). Names were converted to human gene symbols, whatever the organism studied; row order is not kept.

Column: peerj-09-11931-s003.xls-Supplementary_Table1-Ferrotosis-related_genes
Caption: disease. At present, ferroptosis-related genes (259) have been found and reported in the literature (**Table S1**)  259 ferroptosis-related genes  Click here for additional data file
Genes (238): NF2 AGPAT3 EGFR HMOX1 HAMP CA9 NFE2L2 CDKN2A MAPK8 LONP1 PCK2 STAT3 ASNS XBP1 TUBE1 GABARAPL2 AKR1C1 HELLS NOS2 NOX3 ACSL3 BAP1 AURKA HSPB1 TXNRD1 JDP2 ATF4 FTH1 EMC2 RIPK1 CXCL2 PIK3CA FTMT DUOX1 NQO1 OXSR1 TMBIM4 TFAP2C CEBPG CS GABPB1 ZEB1 CHMP5 ANO6 TLR4 PANX1 MYB KEAP1 NNMT HIC1 TP63 RB1 SCP2 TRIB3 ENPP2 ATG3 BMAL1 IREB2 HSF1 DDIT4 DRD5 SIRT1 PLIN4 STMN1 PLIN2 GPX2 SELENOS PEBP1 SLC7A5 DUSP1 NOX1 PROM2 JUN MUC1 GDF15 EIF2S1 PRKAA2 EIF2AK4 NCOA4 SLC2A3 ATP6V1G2 SRC ATG7 NOX5 CHMP6 SLC1A5 CHAC1 BECN1 TFRC MAPK14 YY1AP1 SLC7A11 PML BACH1 HSD17B11 GABARAPL1 SQSTM1 ALOX12 PHKG2 TF DUOX2 FTL ULK1 BRD4 VEGFA TFR2 ISCU CDKN1A PRDX1 HILPDA CARS1 WIPI2 GCLC MAP1LC3A MAPK3 MAP3K5 DNAJB6 KLHL24 BNIP3 CAV1 UBC YWHAE MAFG PSAT1 MT1G CDO1 SOCS1 PGD ABCC1 LURAP1L SETD1B AKR1C3 ZFP69B GOT1 ALOX15 MIOX LAMP2 TNFAIP3 ATM NFS1 SRXN1 RELA WIPI1 PRDX6 FH NOX4 STEAP3 ANGPTL7 FLT3 ATG16L1 SLC2A14 IDH1 SLC38A1 SLC1A4 HAVCR1 NGB SLC3A2 CYBB MTOR MAPK9 TGFBR1 TSC22D3 GCH1 CD44 SLC2A6 ALB GPX4 ATG13 SAT1 GLS2 DRD4 ATG5 ATF3 ACO1 CBS RGS4 HERPUD1 OTUB1 MTDH BID ALOXE3 CISD2 PRKAA1 IL33 VDAC2 SLC40A1 IFNG VLDLR ARRDC3 EGLN2 SP1 SLC2A8 HMGB1 RPL8 ATP5MC3 DDIT3 HNF4A LPCAT3 DPP4 CISD1 HBA1 ATG4D SLC2A1 NCF2 ELAVL1 KRAS AKR1C2 EPAS1 GPT2 FADS2 NRAS ACVR1B ZNF419 ALOX5 TP53 FBXW7 FANCD2 ALOX12B ZFP36 G6PD MT3 SLC2A12 HSPA5 PTGS2 SESN2 ACSF2 HRAS LPIN1 CAPG AIFM2 SNX4 IL6 TXNIP MAPK1 SCD ULK2 ACSL4 HIF1A

Column: peerj-09-11931-s004.xls-Table_S2-Unnamed_2
Caption: for scoring each sample in the two risk groups based on 29 immune-related genes (**Table S2**)  The annotated gene set file used in ssGSEA  Click here for additional data file
Genes (28): EVI2B BACH2 CXCL10 ITM2C DDX4 B2M IDO1 CCL16 KLRC1 CMA1 CD83 PMCH IFNG CD8A CLEC4C PRF1 PDCD1 GPR146 CD2 CCL17 CD1A IL12RB2 CCL5 BTLA CD40 HLA-E CD4 VSIR

Column: peerj-09-11931-s004.xls-Table_S2-Unnamed_3
Caption: for scoring each sample in the two risk groups based on 29 immune-related genes (**Table S2**)  The annotated gene set file used in ssGSEA  Click here for additional data file
Genes (26): SELP HSD17B11 LAMP3 CD1E HLA-A PLAT BANK1 CXCR3 VSIR CD38 TPO CD68 TBX21 LAG3 TMPRSS6 CD274 CD226 GZMA CCL22 KLRF1 LAIR2 IFIT1 CXCL13 MS4A2 CD19 CD58

Column: peerj-09-11931-s004.xls-Table_S2-Unnamed_4
Caption: for scoring each sample in the two risk groups based on 29 immune-related genes (**Table S2**)  The annotated gene set file used in ssGSEA  Click here for additional data file
Genes (23): SMAD2 KDM6B AHR CTSC CXCR5 IFIT2 THEMIS2 CLEC5A CD70 CD8B TGFBR2 CD27 LGALS9 CD160 CTLA4 CCND1 HLA-C TPSAB1 CCL1 GZMB BLK CD209 TAP1

Column: peerj-09-11931-s004.xls-Table_S2-Unnamed_5
Caption: for scoring each sample in the two risk groups based on 29 immune-related genes (**Table S2**)  The annotated gene set file used in ssGSEA  Click here for additional data file
Genes (18): CCL13 GLYR1 CD244 BTLA PDCD1LG2 CD28 TNFRSF9 IFIT3 LGMN CXCL2 ICOSLG CYBB MEGF9 IL3RA LAPTM4B CXCL10 CXCR6 STAT4

Column: peerj-09-11931-s004.xls-Table_S2-Unnamed_6
Caption: for scoring each sample in the two risk groups based on 29 immune-related genes (**Table S2**)  The annotated gene set file used in ssGSEA  Click here for additional data file
Genes (16): CCL14 IRF7 GATA3 SLAMF1 CD79A CD40LG TFRC CD38 CD274 PLAUR NECTIN3 CXCL13 ICOS MNDA HLA-DQB1 FUCA1

Column: peerj-09-11931-s004.xls-Table_S2-Unnamed_7
Caption: for scoring each sample in the two risk groups based on 29 immune-related genes (**Table S2**)  The annotated gene set file used in ssGSEA  Click here for additional data file
Genes (17): ICOS CTLA4 CXCL9 IRF8 IL12RB2 TGFBR3 IL26 TNFSF14 CD79B NLRP12 AIM2 GPNMB ISG20 CD80 F5 RNF145 HLA-DQB2

Column: peerj-09-11931-s004.xls-Table_S2-Unnamed_8
Caption: for scoring each sample in the two risk groups based on 29 immune-related genes (**Table S2**)  The annotated gene set file used in ssGSEA  Click here for additional data file
Genes (16): HS3ST2 LTA SLAMF1 HAVCR2 TNFSF15 GNLY HLA-DQA2 MMP7 IL11RA FCRL1 PADI4 MX1 NETO2 TIGIT LILRA4 PDCD1LG2

Column: peerj-09-11931-s004.xls-Table_S2-Unnamed_9
Caption: for scoring each sample in the two risk groups based on 29 immune-related genes (**Table S2**)  The annotated gene set file used in ssGSEA  Click here for additional data file
Genes (16): ADAT2 MX2 TNFSF18 SELL CSF2 CCL11 PHEX KLRD1 LAG3 ICAM1 HLA-DQA1 GZMB TIGIT LGMN TNFRSF18 FCRL3

Column: peerj-09-11931-s004.xls-Table_S2-Unnamed_10
Caption: for scoring each sample in the two risk groups based on 29 immune-related genes (**Table S2**)  The annotated gene set file used in ssGSEA  Click here for additional data file
Genes (15): CD70 CHST2 PLD4 MMP9 TNFRSF25 TRANK1 MX2 HLA-A IRF4 HVCN1 LAIR1 IFNG IL4I1 RSAD2 TNFSF4

Column: peerj-09-11931-s004.xls-Table_S2-Unnamed_11
Caption: for scoring each sample in the two risk groups based on 29 immune-related genes (**Table S2**)  The annotated gene set file used in ssGSEA  Click here for additional data file
Genes (14): PTCRA HLA-DMA TM4SF19 TIGIT RALGPS2 TNFSF10 PRKCQ TNFSF8 CTLA4 IL12A TNFRSF4 TNFSF9 IL33 CXCL9

Column: peerj-09-11931-s004.xls-Table_S2-Unnamed_12
Caption: for scoring each sample in the two risk groups based on 29 immune-related genes (**Table S2**)  The annotated gene set file used in ssGSEA  Click here for additional data file
Genes (9): NFE2L3 TNFSF9 FCRL5 TNFRSF8 HLA-DOB ICOSLG ANXA1 CXCL12 IL12B

Column: peerj-09-11931-s004.xls-Table_S2-Unnamed_13
Caption: for scoring each sample in the two risk groups based on 29 immune-related genes (**Table S2**)  The annotated gene set file used in ssGSEA  Click here for additional data file
Genes (8): HLA-DRB1 IRF1 TLR2 KIR3DL1 LIMA1 TNFRSF9 CXCL10 SIRPG

Column: peerj-09-11931-s004.xls-Table_S2-Unnamed_14
Caption: for scoring each sample in the two risk groups based on 29 immune-related genes (**Table S2**)  The annotated gene set file used in ssGSEA  Click here for additional data file
Genes (8): CD86 TNFSF14 PLA2G2D IL1R2 BMPER PRF1 LPXN HFE

Column: peerj-09-11931-s004.xls-Table_S2-Unnamed_15
Caption: for scoring each sample in the two risk groups based on 29 immune-related genes (**Table S2**)  The annotated gene set file used in ssGSEA  Click here for additional data file
Genes (7): STAT1 ITGA2 ICOS HLA-B IL2RG BMP8A PDCD1

Column: peerj-09-11931-s004.xls-Table_S2-Unnamed_16
Caption: for scoring each sample in the two risk groups based on 29 immune-related genes (**Table S2**)  The annotated gene set file used in ssGSEA  Click here for additional data file
Genes (7): CXCL11 LAIR1 TBX21 CCL5 HLA-DRB5 MX1 HSDL2

Column: peerj-09-11931-s004.xls-Table_S2-Unnamed_17
Caption: for scoring each sample in the two risk groups based on 29 immune-related genes (**Table S2**)  The annotated gene set file used in ssGSEA  Click here for additional data file
Genes (6): HMOX1 IL21R HLA-DOA TNFRSF8 HTATIP2 LCK

Column: peerj-09-11931-s004.xls-Table_S2-Unnamed_18
Caption: for scoring each sample in the two risk groups based on 29 immune-related genes (**Table S2**)  The annotated gene set file used in ssGSEA  Click here for additional data file
Genes (6): TRAF3IP3 IL17B TNFSF15 CD276 HLA-DPB1 FKBP1A

Column: peerj-09-11931-s004.xls-Table_S2-Unnamed_19
Caption: for scoring each sample in the two risk groups based on 29 immune-related genes (**Table S2**)  The annotated gene set file used in ssGSEA  Click here for additional data file
Genes (6): HLA-DRA TNFRSF14 CD86 TIRAP TIGIT TNFRSF9

Column: peerj-09-11931-s004.xls-Table_S2-Unnamed_20
Caption: for scoring each sample in the two risk groups based on 29 immune-related genes (**Table S2**)  The annotated gene set file used in ssGSEA  Click here for additional data file
Genes (5): IDO2 IL33 ILF2 MAL CCR8

Column: peerj-09-11931-s004.xls-Table_S2-Unnamed_21
Caption: for scoring each sample in the two risk groups based on 29 immune-related genes (**Table S2**)  The annotated gene set file used in ssGSEA  Click here for additional data file
Genes (5): PTGES CX3CR1 LILRB1 CD276 LTA

Column: peerj-09-11931-s004.xls-Table_S2-Unnamed_22
Caption: for scoring each sample in the two risk groups based on 29 immune-related genes (**Table S2**)  The annotated gene set file used in ssGSEA  Click here for additional data file
Genes (6): TNFRSF12A SLC35F2 DOK2 CCR8 HLA-F CD40

Column: peerj-09-11931-s004.xls-Table_S2-Unnamed_23
Caption: for scoring each sample in the two risk groups based on 29 immune-related genes (**Table S2**)  The annotated gene set file used in ssGSEA  Click here for additional data file
Genes (6): SCARB1 TNFRSF4 CD6 IL21R TNFSF12 HLA-G

Column: peerj-09-11931-s004.xls-Table_S2-Unnamed_24
Caption: for scoring each sample in the two risk groups based on 29 immune-related genes (**Table S2**)  The annotated gene set file used in ssGSEA  Click here for additional data file
Genes (6): TNFSF14 CD14 PAG1 AHCYL1 HLA-DMB CSF3

Column: peerj-09-11931-s004.xls-Table_S2-Unnamed_25
Caption: for scoring each sample in the two risk groups based on 29 immune-related genes (**Table S2**)  The annotated gene set file used in ssGSEA  Click here for additional data file
Genes (6): HHLA2 HLA-DPA1 BLNK SOCS2 TNFSF4 LAX1

Column: peerj-09-11931-s004.xls-Table_S2-Unnamed_26
Caption: for scoring each sample in the two risk groups based on 29 immune-related genes (**Table S2**)  The annotated gene set file used in ssGSEA  Click here for additional data file
Genes (5): BMP3 CD244 PLEK IFIT3 ETV7

Column: peerj-09-11931-s004.xls-Table_S2-Unnamed_27
Caption: for scoring each sample in the two risk groups based on 29 immune-related genes (**Table S2**)  The annotated gene set file used in ssGSEA  Click here for additional data file
Genes (5): RETNLB CX3CL1 PIK3CD BCL2L1 CD274

Column: peerj-09-11931-s004.xls-Table_S2-Unnamed_28
Caption: for scoring each sample in the two risk groups based on 29 immune-related genes (**Table S2**)  The annotated gene set file used in ssGSEA  Click here for additional data file
Genes (5): IFIT2 RRAGB HAVCR2 SLAMF1 BMP5

Column: peerj-09-11931-s004.xls-Table_S2-Unnamed_29
Caption: for scoring each sample in the two risk groups based on 29 immune-related genes (**Table S2**)  The annotated gene set file used in ssGSEA  Click here for additional data file
Genes (5): XCL1 CD27 ACSL4 ISG15 CXCR2

Column: peerj-09-11931-s004.xls-Table_S2-Unnamed_30
Caption: for scoring each sample in the two risk groups based on 29 immune-related genes (**Table S2**)  The annotated gene set file used in ssGSEA  Click here for additional data file
Genes (5): TNFRSF10D BTLA CHRNA6 OAS2 GPR171

Column: peerj-09-11931-s004.xls-Table_S2-Unnamed_31
Caption: for scoring each sample in the two risk groups based on 29 immune-related genes (**Table S2**)  The annotated gene set file used in ssGSEA  Click here for additional data file
Genes (5): XCL2 BMP2 REL LGALS9 BATF

Column: peerj-09-11931-s004.xls-Table_S2-Unnamed_32
Caption: for scoring each sample in the two risk groups based on 29 immune-related genes (**Table S2**)  The annotated gene set file used in ssGSEA  Click here for additional data file
Genes (5): TBX21 OAS3 TMIGD2 CXCL14 LAX1

Column: peerj-09-11931-s004.xls-Table_S2-Unnamed_33
Caption: for scoring each sample in the two risk groups based on 29 immune-related genes (**Table S2**)  The annotated gene set file used in ssGSEA  Click here for additional data file
Genes (5): CD44 CD28 CCL28 CD2 ADPRH

Column: peerj-09-11931-s004.xls-Table_S2-Unnamed_34
Caption: for scoring each sample in the two risk groups based on 29 immune-related genes (**Table S2**)  The annotated gene set file used in ssGSEA  Click here for additional data file
Genes (5): TNFRSF4 CD48 PPARG CXCL3 CD53

Column: peerj-09-11931-s004.xls-Table_S2-Unnamed_35
Caption: for scoring each sample in the two risk groups based on 29 immune-related genes (**Table S2**)  The annotated gene set file used in ssGSEA  Click here for additional data file
Genes (5): KLHL6 BST2 TNFRSF25 ANKRD10 BMP6

Column: peerj-09-11931-s004.xls-Table_S2-Unnamed_36
Caption: for scoring each sample in the two risk groups based on 29 immune-related genes (**Table S2**)  The annotated gene set file used in ssGSEA  Click here for additional data file
Genes (5): OAS1 CCL21 SLAMF6 CD274 CD40LG

Column: peerj-09-11931-s004.xls-Table_S2-Unnamed_37
Caption: for scoring each sample in the two risk groups based on 29 immune-related genes (**Table S2**)  The annotated gene set file used in ssGSEA  Click here for additional data file
Genes (5): CXCL9 NOX1 CD40 CASP1 ADORA2A

Column: peerj-09-11931-s004.xls-Table_S2-Unnamed_38
Caption: for scoring each sample in the two risk groups based on 29 immune-related genes (**Table S2**)  The annotated gene set file used in ssGSEA  Click here for additional data file
Genes (5): SIT1 LY75 PLA2G2A CCL23 VTCN1

Column: peerj-09-11931-s004.xls-Table_S2-Unnamed_39
Caption: for scoring each sample in the two risk groups based on 29 immune-related genes (**Table S2**)  The annotated gene set file used in ssGSEA  Click here for additional data file
Genes (5): NPTN IL6 IFIT1 TNFRSF4 CD160

Column: peerj-09-11931-s004.xls-Table_S2-Unnamed_40
Caption: for scoring each sample in the two risk groups based on 29 immune-related genes (**Table S2**)  The annotated gene set file used in ssGSEA  Click here for additional data file
Genes (5): TNFRSF18 SSTR3 CD44 CD79A IFITM3

Column: peerj-09-11931-s004.xls-Table_S2-Unnamed_41
Caption: for scoring each sample in the two risk groups based on 29 immune-related genes (**Table S2**)  The annotated gene set file used in ssGSEA  Click here for additional data file
Genes (5): CD247 TNFSF18 GRSF1 IL17RD IL1RN
